Paper: PMC7000827
Source: Rummagene, which extracts columns of genes from supplementary tables. Genes are given as human symbols even where the study used another organism, and not in the table's order.

Column: 41536_2020_87_MOESM3_ESM.xlsx-inf_brain-_Fig_6A-Name
Caption: without infection (Fig. 5, Supplementary Tables S1–S7, Supplementary Figs. S4 and S5, Supplementary Note **2**)  Supplementary Data 2
Genes (159): ACE, ACHE, ADA, ADAR, ADIPOQ, ADK, ADORA2A, ADRB2, ANXA2, ANXA7, APOA1, APP, ARG2, ARHGAP32, ARL6IP5, BCAN, BIRC5, BMI1, BMP2, BMP4, BMP7, CALB1, CAT, CCK, CDK5, CDKN1B, CHGA, CNP, COMT, CREB1, CRHR1, CTBP1, CTBP2, CTNNB1, CXCL12, CXCR4, CYBB, CYFIP2, CYP2J2, DMD, DYRK1A, ECRG4, EDN1, EDN3, EDNRA, EDNRB, EFNB1, EGFR, EGR1, ENTPD1, EPHX2, F2, F2R, FEZ1, FGF2, FOS, GAPDH, GCK, GDNF, GHRL, GLUL, GPX1, GSK3B, HCRT, HLTF, HMGCR, HMOX1, HRH2, HSD11B1, HSPA1A, HSPB1, HTR2B, IGFBP1, IL1B, INS, INSR, ITGB2, ITPR1, KNG1, LCAT, LEPR, LNPEP, LRP1, MAPK1, MAPK14, MAPK3, MAPT, MECP2, MEOX2, MT-CO1, NCAM1, NECTIN2, NEFL, NF2, NOS1, NOTCH1, NPPC, NPR3, NQO1, NR2F6, NR3C1, NR4A1, NRG1, NTF3, NUCB2, OGDH, PCNA, PDCD4, PDCD5, PENK, PHGDH, PRF1, PRLR, PRNP, PROC, PSEN1, PTAFR, PTGDS, PTGS1, PTGS2, RGS19, RNF2, RTN4, SCG2, SCO2, SERPINE1, SH3GL2, SHBG, SHH, SIGMAR1, SLC16A1, SLC2A1, SLC6A2, SLC8A1, SMARCD3, SNAP25, SNCB, SNX3, SOD1, SPARC, SPHK1, SRC, SRF, SST, STAT3, TAC1, TACR1, TBXAS1, TFAP2A, TFAP2B, TGFB1, TNFRSF1A, TSPO, TYRO3, VEGFA, WNT3A, WWC1, YAP1, ZNF703

Column: 41536_2020_87_MOESM3_ESM.xlsx-inf_BR-_Fig_6B-Name
Caption: without infection (Fig. 5, Supplementary Tables S1–S7, Supplementary Figs. S4 and S5, Supplementary Note **2**)  Supplementary Data 2
Genes (404): ACHE, ADAM10, ADAM17, ADORA2A, AKT1, AKT2, ANXA3, APAF1, APLN, APLP2, APP, AQP3, ARF6, ARHGEF2, ARTN, BAX, BCL11B, BCL2L1, BCL6, BIRC5, BMP2, BMP4, BMP7, BMPR1A, BRD2, CACYBP, CANT1, CASK, CASP3, CAT, CAV1, CCNT1, CD81, CDC25C, CDC42, CDH1, CDH2, CDK5, CDK9, CDX1, CDX2, CDX4, CEBPA, CEBPB, CELSR1, CELSR2, CFL1, CHN1, CHRD, CIB1, CLU, CNPY1, COBL, COL18A1, CREB1, CRIM1, CRK, CRMP1, CSPP1, CTNNB1, CTSS, CTTN, CXCL10, CXCL12, CXCR4, CYBB, CYP26A1, DAAM1, DAG1, DBN1, DBX1, DCC, DDC, DICER1, DKK1, DLX3, DMD, DMRT2, DPYSL2, DPYSL4, DTNBP1, DVL2, DYNLL1, E2F3, EBF2, EDN1, EDNRB, EED, EGFR, ELAVL4, ELF2, ENAH, ENPP2, ETS1, ETV1, ETV4, EZH2, F2, F2R, F2RL1, FABP7, FBXW7, FEZ1, FGF2, FGF4, FGF8, FGFR1, FGFR2, FGFR3, FKBP8, FLOT2, FMR1, FN1, FOS, FOXA1, FOXA2, FOXD3, FOXP1, FRZB, FUBP1, FYN, FZD10, FZD2, FZD3, FZD6, FZD7, FZD8, GADD45A, GATA2, GATA3, GATA4, GCM2, GDI1, GDNF, GHRL, GLI1, GLI2, GLI3, GLUL, GNAI1, GNAI2, GNB1, GPC4, GPRC5B, GPX4, GRHL3, GRSF1, GSK3B, GSTP1, GYPC, HAND1, HAND2, HCRT, HDAC1, HDAC2, HES1, HES3, HEY1, HIF1A, HIPK2, HNF1B, HOXA1, HOXB9, HOXC5, HSPA1A, HSPB1, IGF2, IL1B, IL6ST, INS, INSR, IRX3, ISL1, ITGA6, JAG1, JAK2, JARID2, JUN, JUNB, KALRN, KDM1A, KDM2B, KLF4, KNG1, LANCL1, LBX1, LDB1, LDLR, LEFTY1, LHX1, LHX3, LITAF, LMO4, LMX1A, LMX1B, LPAR1, LRIG1, LRP2, LRP6, LRRK2, LUZP1, MAFB, MANF, MAOB, MAP3K4, MAPK1, MAPK14, MAPK7, MAPK8, MAPT, MARCKS, MARCKSL1, MBP, MECP2, MEF2A, MEF2C, MEIS2, MEIS3, MIF, MMP3, MMP9, MNX1, MSI1, MSX1, MSX2, MTHFR, MTSS1, MYCL, MYCN, MYD88, MYH10, NCAM1, NDEL1, NELL2, NEO1, NEURL1, NEUROD1, NEUROD4, NEUROG2, NISCH, NKX6-1, NKX6-2, NOS1, NOTCH1, NR2F1, NR2F2, NR3C1, NR3C2, NR6A1, NRG1, NTF3, NTN1, NTRK2, NUCB2, NUMBL, ODAD4, P2RX4, PAK3, PARK7, PAX2, PAX3, PAX6, PCDH7, PDE7A, PDGFRA, PEBP1, PENK, PFN1, PHACTR4, PHOX2A, PICALM, PICK1, PIN1, PITX3, PKNOX1, PLXNB2, PPARA, PPARD, PPP1R1B, PPP1R9A, PRDX1, PRG2, PRICKLE1, PRKAR1B, PRKCD, PRKCI, PRKCZ, PRKD1, PRNP, PROX1, PRPH, PRSS8, PSEN1, PSEN2, PTCH1, PTEN, PTGS2, PTK7, PTN, PTPN6, PTPRD, RAC1, RACK1, RAF1, RAP1A, RCOR1, RELN, REST, RGMA, RGS10, RHOA, RUNX1, SALL1, SALL2, SALL3, SALL4, SATB2, SDC2, SDC4, SERPINE2, SERPINF1, SFRP1, SHH, SHMT1, SHROOM3, SIRT1, SIX1, SLC40A1, SLC6A1, SLIT2, SMAD3, SMO, SMURF1, SNAP25, SNCB, SOCS1, SOX10, SOX11, SOX2, SOX21, SOX3, SOX5, SP3, SP8, SPARC, SPHK1, SPRY1, SRF, SST, ST14, STAT1, STAT3, STK11, SYNPO2, SYT1, TAC1, TAF1, TBX20, TBXT, TCF12, TCF3, TCF7L2, TF, TFAP2B, TGFA, TGFB1, TGFB2, TGS1, THBS4, TIAM1, TIMP3, TLE1, TLX3, TMSB4X, TNC, TNF, TP53, TRAF4, TRAF6, TRIM71, TRIO, TSGA10, TSHZ1, TWIST1, TYROBP, UCP2, UGCG, VANGL2, VASP, VCL, VEGFA, VEGFD, VIM, VIP, VTN, WNT3A, WNT4, WNT5A, WT1, YBX1, ZIC1, ZIC2, ZIC3, ZNF423

Column: 41536_2020_87_MOESM3_ESM.xlsx-bacteria-_Fig_6C-Name
Caption: without infection (Fig. 5, Supplementary Tables S1–S7, Supplementary Figs. S4 and S5, Supplementary Note **2**)  Supplementary Data 2
Genes (117): A2ML1, ABCG2, AKT1, AMBP, ARG1, B2M, BMP2, C1QBP, CAT, CAV1, CD44, CDH1, CFB, CFH, CRK, CRP, CTNNB1, CXCL8, DHFR, DIABLO, DMBT1, EEF1A1, EFNA1, EGFR, EIF2AK2, ENO1, EPAS1, EPRS1, F10, F2, F2RL1, FGF7, FN1, GAP43, GAPDH, GHRL, GLUL, GSN, HDAC1, HIF1A, HMGB1, HMOX1, HSPA1A, HSPD1, HTRA1, IDO1, IL17RA, IL1B, IL22, IL6ST, INS, ITGB1, LDLR, LONP1, LPCAT3, LYZ, MAPK8, MGLL, MIF, MMP7, MMP9, MSRA, MUC1, MVP, MYD88, NCK1, NDFIP1, NEU1, NFKBIA, NT5E, NUB1, NUCLEOLIN, OSGEP, PADI2, PDF, PGD, POLG, PPARA, PRF1, PROC, PTAFR, PTGS2, PTK2, PXN, RCAN1, RELA, S100A8, S100A9, SAMM50, SCARB2, SDC1, SDHA, SERPINA1, SERPINE1, SFTPA1, SHC1, SLC11A1, SLC40A1, SMAD4, SOD1, SQSTM1, SRC, STAG1, STAT3, TF, TFF3, TGS1, THBS1, TIRAP, TJP1, TNF, TOP1, TPM1, VDR, VEGFA, VTN, XBP1

Column: 41536_2020_87_MOESM3_ESM.xlsx-innate_brainless-_Fig_6D-Name
Caption: without infection (Fig. 5, Supplementary Tables S1–S7, Supplementary Figs. S4 and S5, Supplementary Note **2**)  Supplementary Data 2
Genes (492): A2M, ABCE1, ACAA1, ACE, ACSL1, ADA, ADAR, ADIPOQ, ADORA2A, AGO2, AHR, AIMP1, AKT1, ANO1, ANXA1, ANXA3, APAF1, APOA1, APOA4, APOB, APOH, APP, ARG2, ARL16, ARRB1, ARRB2, ASAH1, ASS1, ATF3, ATF4, ATG12, ATG16L1, ATM, B2M, BAK1, BCL2L11, BCL6, BECN1, BGN, BID, BIRC2, BIRC3, BLVRA, BPI, BRCA1, C1QBP, C2, C3, C7, CADM1, CALR, CASP3, CASP8, CASP9, CAT, CBLB, CCL4, CCNT1, CD38, CD44, CD8A, CDC37, CDC42, CDH1, CEBPB, CEL, CERT1, CFB, CFD, CFH, CFLAR, CFP, CH25H, CHIT1, CHMP5, CHORDC1, CHUK, CISD2, CLEC10A, CLU, CNPY3, COL2A1, COLEC11, COLEC12, COPS5, COPS8, CPAMD8, CREB1, CRNN, CRP, CTNNB1, CTNND1, CTSA, CTSB, CTSD, CTSK, CTSS, CXCL10, CXCL8, CXCR1, CYBB, CYP27B1, DAPK1, DCN, DCP2, DDR2, DDX39B, DDX3X, DICER1, DMBT1, DNAJC3, DOK1, DUSP1, DUT, E2F1, ECSIT, EDN1, EEF1A1, EGFR, EIF2AK2, EIF2AK3, EIF2S1, EIF4E, EIF4EBP2, EIF5A, EIF5B, ELF1, EPAS1, EPCAM, ESRRA, ETS1, EZH2, F10, F2, F2R, F2RL1, F3, F7, FADD, FAU, FBXO11, FGB, FGF7, FGL2, FN1, FOS, FOXO1, FOXO3, FOXO4, FYN, GABARAP, GAPDH, GAS6, GATA3, GC, GCNT1, GHRL, GJA1, GLIPR2, GLRX3, GNAQ, GPAM, GRN, GSK3B, GSN, H1-10, H2BC11, HCRT, HDAC6, HIF1A, HLA-C, HMGB1, HMGB2, HMGB3, HMGN1, HMGN2, HMMR, HMOX1, HNRNPM, HRG, HRH2, HSD11B1, HSD17B4, HSF1, HSP90B1, HSPA1A, HSPA5, HSPA9, HSPD1, HSPE1, HYOU1, ID3, IDO1, IER2, IFI27, IFI30, IFRD1, IGF1R, IKBKB, IKBKE, IKBKG, IL1B, IL22, IL2RG, INS, IP6K1, IRAK2, IRF1, IRF2, IRF3, IRF5, IRF9, ITGB2, ITGB3, ITLN1, JAK2, JUN, KCNMA1, KITLG, KRT16, LAMP1, LAMP2, LBR, LCP1, LEPR, LGALS3, LGMN, LGR4, LILRB3, LITAF, LPA, LRP1, LRR1, LRRC19, LRRK2, LSM14A, LTA4H, LUM, LYZ, MAP2K1, MAP2K4, MAP2K5, MAP2K7, MAP3K7, MAPK1, MAPK12, MAPK14, MAPK3, MAPK8, MAPT, MASP2, MBL2, MECP2, MED1, MEF2A, MET, MFGE8, MFN2, MIF, MMP1, MMP2, MMP7, MMP8, MMP9, MPO, MST1, MTA1, MUC1, MUL1, MVP, MYC, MYD88, MYO9B, NAMPT, NBR1, NCAM1, NCOA2, NCOA3, NDUFA13, NEU1, NFAT5, NFE2L2, NFIL3, NFKB1, NFKB2, NFKBIA, NLRP6, NNT, NOL6, NOS1, NOTCH1, NPC2, NPR1, NR1I2, NR3C1, NR3C2, NR4A1, NUP88, ODC1, OLFM4, OPTN, OTUD5, PARK7, PARP1, PAX2, PCBP2, PDE4B, PDPK1, PEBP1, PELI1, PENK, PHB1, PIAS1, PIK3C3, PIK3R4, PIN1, PLA2G4A, PLAAT4, PLCG1, PLK1, PLTP, PON2, POU2F1, PPARA, PPARD, PPIA, PPIB, PPID, PPP1CA, PPP1CC, PPP4R3A, PRDX1, PRDX2, PRF1, PRKCD, PRKDC, PRKRA, PRNP, PROC, PRTN3, PSEN1, PSEN2, PSMA7, PSMD3, PTAFR, PTEN, PTGS1, PTGS2, PTK2, PTPN1, PTPN12, PTPN2, PTPN6, PTX3, PURB, PYCARD, RAB7A, RAC1, RAC2, RACK1, RAD50, RALB, RBL1, RBP4, RC3H1, REL, RELA, RELB, RIPK1, RIPK3, RNF31, RPL22, RPL24, RPS3, RUNX1T1, S100A11, S100A8, S100A9, SAMHD1, SCARB2, SCIN, SCNN1A, SDC4, SDF2, SELENOP, SELPLG, SEMA3A, SERP1, SERPINA1, SERPINB1, SERPINC1, SERPIND1, SERPINE1, SERPINF1, SESN1, SF3A1, SF3B1, SFTPA1, SFTPA2, SH3RF1, SHH, SIRT1, SIRT4, SLC11A1, SLC15A2, SLC15A4, SLC22A4, SLC22A5, SLC40A1, SLC7A2, SLPI, SMAD3, SNCB, SNRPD1, SNRPD2, SOCS1, SOCS2, SOCS3, SOCS5, SORT1, SP1, SPON2, SRC, SREBF1, SRF, SST, STAT1, STAT3, STAT6, STMN1, SUGT1, TAC1, TANK, TBC1D23, TBK1, TF, TGFB1, TGM2, THBS1, THEM4, TIMP3, TIPE2, TIRAP, TLR5, TMSB4X, TNC, TNF, TNFAIP3, TNFRSF10B, TNFRSF1A, TNFRSF6B, TNFSF13B, TNIP1, TOLLIP, TOMM70, TP53, TRADD, TRAF3, TRAF4, TRAF6, TRDMT1, TRIM8, TSPO, TTK, TXN, TXNIP, TYK2, TYR, TYRO3, TYROBP, TYRP1, UBE2N, UBXN1, UCP2, USP25, VAMP2, VCAM1, VDR, VEGFA, VIM, VIP, VTCN1, WDR5, WFDC2, WT1, XBP1, XIAP, YBX1, YWHAE, ZC3H15, ZFP36, ZNF143

Column: 41536_2020_87_MOESM3_ESM.xlsx-VMem-_Supp_Fig_3A-Name
Caption: without infection (Fig. 5, Supplementary Tables S1–S7, Supplementary Figs. S4 and S5, Supplementary Note **2**)  Supplementary Data 2
Genes (46): APP, ATP1A1, CALB1, CCK, CREB1, CTH, EDN1, ERG, F2, FGF13, GDNF, GHRL, GJA1, GRID2, HCRT, HMOX2, HTR3A, IL1B, KCNA3, KCNA5, KCNAB2, KCNC1, KCNH2, KCNJ1, KCNK1, KCNK5, KCNMA1, MAPK14, NOS1, NPPC, NTF3, NUCB2, PRF1, PSEN1, SCN1A, SGK1, SLC12A2, SLC12A5, SLC38A3, SLC6A1, TAC1, TMEM38A, TNF, TRPV5, UCP2, ZNF703

Column: 41536_2020_87_MOESM3_ESM.xlsx-tissue-Suppl_Fig_3B-Name
Caption: without infection (Fig. 5, Supplementary Tables S1–S7, Supplementary Figs. S4 and S5, Supplementary Note **2**)  Supplementary Data 2
Genes (255): A2M, ABCG2, ACE, ACKR3, ACTA2, ACTB, ADAM10, ADAM17, ADAM22, ADAM33, ADAMTS1, ADIPOQ, ADORA2A, AHR, AMBP, ANGPTL2, ANGPTL4, ANXA2, APEX1, APLN, APP, ARG1, ARG2, ARNT, ATM, BANF1, BCL2L1, BCL6, BIN1, BIRC5, BMI1, BMP2, BMP4, BMP7, BSG, C1QBP, CALR, CASP6, CAV1, CCN1, CCN2, CCND2, CD44, CD53, CDH1, CDH2, CDH3, CDKN1B, CFLAR, CFTR, CHIT1, CLU, COL16A1, COLEC11, CRIPTO, CST3, CTNNA1, CTNNB1, CTSB, CTSD, CTSK, CTSS, CXCL10, CXCL12, CXCL8, CXCR4, CYGB, DCN, DCTN2, DDR1, DKK1, DMP1, DPP8, DPP9, EBAG9, EDN1, EDNRA, EGFR, EGR1, ELAVL1, ENDOU, EPHA4, EPX, ETFB, ETS1, ETV4, F10, F2, F2R, F2RL1, FBLN1, FGF2, FGF7, FGFR1, FN1, FOXM1, GAP43, GATA3, GDNF, GHRL, GLI1, GNL3, GREM1, HAS2, HDGF, HIF1A, HMGB1, HMGN1, HMOX1, HOXA3, HOXB7, HSD11B1, HSPA1A, IGFBP1, IGFBP5, IL1B, IL22, IL6ST, INS, INSIG2, IRF6, ITGA2, ITGA3, JAK1, JUNB, KHSRP, KIT, KITLG, KLF5, KLF6, KLK1, LEFTY1, LGALS3, LGALS4, LGR4, LIPA, LOX, LPA, MAPK1, MAPK3, MAPK8, MCM2, MET, MFGE8, MIF, MMP1, MMP11, MMP13, MMP14, MMP16, MMP2, MMP3, MMP7, MMP8, MMP9, MPO, MSX1, MYBL2, MYC, MYD88, NCAM1, NCOR1, NCOR2, NDRG2, NELL1, NFE2L2, NOS1, NOTCH1, NR3C1, NR3C2, NRP2, NT5E, NTF3, PAPPA, PAX2, PCNA, PDCD6, PDE3B, PDGFA, PKD1, PPARA, PPARD, PRKCD, PRKD1, PRSS8, PTGS1, PTGS2, PTK2, PTN, PTX3, PXN, RAC1, RACK1, REG1A, RNF34, RTN4, S100A9, S1PR1, SATB2, SDC1, SDC4, SEMA3A, SERPINA1, SERPINE1, SERPINE2, SERPINF1, SFRP1, SHH, SIRT3, SLC11A1, SLPI, SMAD9, SMARCA4, SMO, SNAI1, SOCS1, SOX11, SOX2, SP7, SPARC, ST14, STAT3, STK11, STK4, SULF2, TAC1, TBX3, TFPI2, TGFB1, TGFB2, TGFBI, TGFBR1, TGM2, THBS1, THBS2, TIGAR, TIMP1, TIMP2, TIMP3, TLR5, TMSB4X, TNC, TNFRSF11B, TNFRSF12A, TNFRSF1A, TP53, VCAN, VEGFA, VTN, WNT10A, WNT3A, WNT4, WNT5A, YAP1, YY1AP1

Column: 41536_2020_87_MOESM3_ESM.xlsx-innate_immune_C-Supp_Fig_3C-Name
Caption: without infection (Fig. 5, Supplementary Tables S1–S7, Supplementary Figs. S4 and S5, Supplementary Note **2**)  Supplementary Data 2
Genes (487): A2M, ABCE1, ACAA1, ACE, ACSL1, ADA, ADAR, ADIPOQ, ADORA2A, AGO2, AHR, AIMP1, ANO1, ANXA1, ANXA3, APAF1, APOA1, APOB, APOH, APP, ARG2, ARL16, ARRB1, ARRB2, ASAH1, ASS1, ATF3, ATF4, ATG12, ATG16L1, ATM, B2M, BAK1, BCL2L11, BCL6, BECN1, BGN, BID, BIRC2, BIRC3, BLVRA, BPI, BRCA1, C1QBP, C2, C3, C7, CADM1, CALR, CASP3, CASP8, CASP9, CAT, CBLB, CCL4, CCNT1, CD38, CD44, CD8A, CDC37, CDC42, CDH1, CEBPB, CEL, CERT1, CFB, CFD, CFH, CFLAR, CFP, CFTR, CH25H, CHIT1, CHMP5, CHORDC1, CHUK, CISD2, CLEC10A, CLU, CNPY3, COL2A1, COLEC11, COLEC12, COPS5, COPS8, CREB1, CRNN, CRP, CTNNB1, CTNND1, CTSA, CTSB, CTSD, CTSK, CTSS, CXCL10, CXCL8, CYBB, CYP27B1, DAPK1, DCN, DCP2, DDR2, DDX39B, DDX3X, DICER1, DMBT1, DNAJC3, DOK1, DUSP1, DUSP4, DUSP9, DUT, E2F1, ECSIT, EDN1, EEF1A1, EGFR, EIF2AK2, EIF2AK3, EIF2S1, EIF4E, EIF4EBP2, EIF5A, EIF5B, ELF1, EPAS1, EPCAM, ESRRA, ETS1, EZH2, F10, F2, F2R, F2RL1, F3, F7, FADD, FAU, FBXO11, FGB, FGF7, FGL2, FN1, FOS, FOXO1, FOXO3, FOXO4, FYN, GABARAP, GAPDH, GAS6, GATA3, GC, GCNT1, GHRL, GJA1, GLIPR2, GLRX3, GNAQ, GPAM, GRN, GSK3B, GSN, H1-10, H2BC11, HCRT, HDAC6, HIF1A, HLA-C, HMGB1, HMGB2, HMGB3, HMGN1, HMGN2, HMMR, HMOX1, HNRNPM, HRG, HRH2, HSD11B1, HSD17B4, HSF1, HSP90B1, HSPA1A, HSPA5, HSPA9, HSPD1, HSPE1, HYOU1, ID3, IDO1, IER2, IFI27, IFI30, IFRD1, IGF1R, IKBKB, IKBKG, IL1B, IL22, IL2RG, INS, IP6K1, IRAK2, IRF1, IRF2, IRF3, IRF5, IRF9, ITGB2, ITGB3, ITLN1, JAK2, JUN, KCNMA1, KITLG, KRT16, LAMP1, LAMP2, LBR, LCP1, LEPR, LGALS3, LGMN, LGR4, LILRB3, LITAF, LPA, LRP1, LRR1, LRRC19, LRRK2, LSM14A, LTA4H, LUM, LYZ, MAP2K1, MAP2K4, MAP2K5, MAP2K7, MAP3K7, MAPK1, MAPK12, MAPK14, MAPK3, MAPK8, MAPT, MASP2, MECP2, MED1, MEF2A, MET, MFGE8, MFN2, MIF, MMP1, MMP2, MMP7, MMP8, MMP9, MPO, MST1, MTA1, MUC1, MUL1, MVP, MYC, MYD88, MYO9B, NAMPT, NBR1, NCAM1, NCOA2, NCOA3, NDUFA13, NEU1, NFAT5, NFE2L2, NFIL3, NFKB1, NFKB2, NFKBIA, NLRP3, NLRP6, NNT, NOL6, NOS1, NOTCH1, NPC2, NPR1, NR1I2, NR3C1, NR3C2, NR4A1, NUP88, ODC1, OLFM4, OPTN, OTUD5, PARK7, PARP1, PAX2, PCBP2, PDE4B, PDPK1, PEBP1, PELI1, PENK, PHB1, PIAS1, PIK3C3, PIK3R4, PIN1, PLA2G4A, PLAAT4, PLCG1, PLK1, PLTP, PON2, POU2F1, PPARA, PPARD, PPIA, PPIB, PPID, PPP1CA, PPP1CC, PPP4R3A, PRDX1, PRDX2, PRF1, PRKCD, PRKDC, PRKRA, PRNP, PROC, PRTN3, PSEN1, PSEN2, PSMA7, PSMD3, PTAFR, PTEN, PTGS1, PTGS2, PTK2, PTPN1, PTPN12, PTPN2, PTPN6, PTX3, PURB, RAB7A, RAC1, RAC2, RACK1, RAD50, RALB, RBL1, RBP4, RC3H1, REL, RELA, RELB, RIPK1, RIPK2, RIPK3, RNF31, RPL22, RPL24, RPS3, RUNX1T1, RYBP, S100A11, S100A8, S100A9, SAMHD1, SCARB2, SCIN, SCNN1A, SDC4, SDF2, SELENOP, SELPLG, SEMA3A, SERP1, SERPINA1, SERPINB1, SERPINC1, SERPIND1, SERPINE1, SERPINF1, SESN1, SF3A1, SF3B1, SFTPA1, SFTPA2, SH3RF1, SHH, SIRT1, SIRT4, SLC11A1, SLC15A2, SLC15A4, SLC22A4, SLC22A5, SLC40A1, SLC7A2, SLPI, SMAD3, SNCB, SNRPD1, SNRPD2, SOCS1, SOCS2, SOCS3, SOCS5, SORT1, SP1, SPON2, SRC, SREBF1, SRF, SST, STAT1, STAT3, STAT6, STMN1, SUGT1, TAC1, TANK, TBC1D23, TBK1, TF, TGFB1, TGM2, THBS1, THEM4, TIMP3, TIPE2, TIRAP, TLR5, TMSB4X, TNC, TNFAIP3, TNFRSF10B, TNFRSF1A, TNFSF13B, TNIP1, TOLLIP, TOMM70, TP53, TRADD, TRAF3, TRAF4, TRAF6, TRDMT1, TRIM8, TSPO, TTK, TXN, TXNIP, TYK2, TYR, TYRO3, TYRP1, UBE2N, UBXN1, UCP2, USP25, VAMP2, VCAM1, VDR, VEGFA, VIM, VTCN1, WDR5, WFDC2, WT1, XBP1, XIAP, YBX1, YWHAE, ZC3H15, ZFP36, ZNF143

Column: 41536_2020_87_MOESM3_ESM.xlsx-melanocyte-_Supp_Fig_3D-Name
Caption: without infection (Fig. 5, Supplementary Tables S1–S7, Supplementary Figs. S4 and S5, Supplementary Note **2**)  Supplementary Data 2
Genes (20): ACKR3, BACE2, CDH1, CTNNB1, CXCL12, CXCL8, EDN1, FGF2, FSCN1, HRH2, KIT, KITLG, MET, MITF, MMP2, MMP9, PAX3, POU3F2, PTK2, SOX10

Column: 41536_2020_87_MOESM3_ESM.xlsx-classical_brainless-Sup_Fig_3E-Name
Caption: without infection (Fig. 5, Supplementary Tables S1–S7, Supplementary Figs. S4 and S5, Supplementary Note **2**)  Supplementary Data 2
Genes (46): ADIPOQ, APP, ATP5MC1, BGN, C1QBP, C2, C3, C9, CALR, CD44, CFB, CFD, CFH, CFI, CFP, CLU, COL2A1, CRP, CST3, DMBT1, F10, F2RL1, F3, FN1, GAPDH, HDAC1, IAPP, INS, ITM2A, ITM2B, KDM1A, MAPT, MASP2, MBL2, MBP, MPZ, NAMPT, POR, PRG2, PRNP, PTX3, SAMM50, SERPINA1, SLC4A1, TNF, TNFAIP6
